Paper: PMC6941261
Gene lists read by software from the paper's tables and supplementary files (Rummagene). Names were converted to human gene symbols, whatever the organism studied; row order is not kept.

Column: 12864_2019_Article_6344.nxml--Human_Gene
Caption: lead to carcinogenesis when altered in human tumors and compared 43 point mutations across **2**  Frequently mutated human cancer genes and their mutations in syngeneic models of the same cancer typePIK3CATP53CDH1APCKRASFBXW7SMAD4ATMBRAFNRASROS1ERBB4KDRNF1CDKN2AVHL
Genes (16): ROS1, ATM, CDH1, PIK3CA, KRAS, NRAS, NF1, FBXW7, KDR, SMAD4, CDKN2A, BRAF, VHL, ERBB4, APC, TP53
